Paper: PMC13781416
Gene lists read by software from the paper's tables and supplementary files (Rummagene). Names were converted to human gene symbols, whatever the organism studied; row order is not kept.

Column: ppat.1014796.s003.xlsx-Fig_4E-Fig_4E_Pulmonary_cytokine_and_interferon-stimulated_gene_expression_at_day_6_p_i
Genes (7): IL6 TNF CXCL10 ISG15 MX1 STAT2 STAT1
